Paper: PMC11595178
Gene lists read by software from the paper's tables and supplementary files (Rummagene). Names were converted to human gene symbols, whatever the organism studied; row order is not kept.

Column: ijms-25-12442.nxml-Table_2-Gene
Genes (9): GAPDH, PLXNA1, SEMA5A, SEMA7A, PLXNB1, SEMA4D, PLXNB2, SEMA6D, PLXNC1
